Paper: PMC11968171
Source: Rummagene, which extracts columns of genes from supplementary tables. Genes are given as human symbols even where the study used another organism, and not in the table's order.

Column: 2505812.f1.docx-0-Gene
Genes (14): ABRACL, BBLN, COL4A4, GAL, GRB7, LEFTY1, LIN28B, LPAR5, LSR, NMU, P2RX1, SLC4A11, THEMIS2, WNT7B
